Gene lists read by software from the paper's tables and supplementary files (Rummagene). Names were converted to human gene symbols, whatever the organism studied; row order is not kept.

Genes (25): ACE, AGTR1, AGTR2, CACNA1A, CACNA1C, CACNA1D, CACNA1F, CACNA1H, CACNA1S, CACNA2D1, CACNA2D2, CACNB1, CACNB2, CACNB3, CACNB4, CACNG1, SCNN1A, SCNN1B, SCNN1D, SCNN1G, SLC12A1, SLC12A2, SLC12A3, SLC12A4, SLC12A5
Column: medi-104-e45328-s001.docx-1-Target_gene

Paper: PMC12537083
